Gene lists read by software from the paper's tables and supplementary files (Rummagene). Names were converted to human gene symbols, whatever the organism studied; row order is not kept.

Genes (594): KIF13B, ABI3BP, SOCS2, CSDE1, KLC1, PMPCA, FTSJ1, CAMK2D, SLC25A37, HNRNPL, TCN2, YBX3, DPAGT1, SLC4A3, BRF1, RPL13A, COA1, YAF2, NEXN, MFSD8, MGRN1, RBM8A, AUP1, NREP, NRAP, CYP20A1, CMYA5, SHKBP1, VAPA, ZNRF1, ACTB, CHURC1, VSIG4, ARID5A, FYRD1, ZNF419, SLC25A3, POLM, ALDOA, MFF, PSME3IP1, FHL1, CMC2, RNF10, XAF1, PIGC, ACSS3, ASPH, HACL1, TRMU, MYL7, RPS10, DNAJC11, SLC25A42, PLSCR3, COMMD4, MAPDA, ENOSF1, SORBS2, PALLD, CTDSP2, QTMAN, GCA, SGK1, CHKA, OBSCN, EIF4A1, CFL2, TUBGCP2, GZF1, SLC9D1, CDKL3, DESI2, MOCS1, THOC6, LIPE, DHX35, ASL, LIN7B, ASAH1, TANC1, CHURC1-FNTB, PITPNM1, TINAGL1, MEF2D, AKAP8, KLHL24, TJAP1, NEBL, PCBP2, CALCOCO2, NCOA4, RANBP10, ADHFE1, STARD3, CPLANE2, RPS6KB2, ADAMTS1, ABCC5, PGAP2, KLF4, NAP1L1, STARD10, STX4, SLC25A39, POSTN, MAP4, CD36, DPY19L4, SGSM3, LMO7, ALKBH2, CHID1, ITGA5, RBM10, SDHD, GPAA1, MCAM, MARK1, AMT, SUPT20H, VPS26C, ZNF584, ECSIT, PRPF40B, SRSF6, LDB3, CRYZL2P-SEC16B, DMTF1, TRIM45, RNF146, EIF1AD, UCHL5, IFT38, SAMD4A, PIP5K1A, LY96, MASP1, PRP4K, LRRFIP2, BACE2, APTX, ATG9A, NFASC, ZBED11, WDR73, GATB, TXNRD1, SMCO4, SRSF5, VIM, SLC29A1, TTC23, GAK, FSTL1, ATOSA, RPSA, SORBS1, ADCY5, TUBD1, EBF3, EPB41L1, NUCB2, UQCRQ, GALK2, CAMK2B, MLIP, STING1, INO80E, MRPL21, SLC22A5, DAPK2, RASSF8, SLC25A45, SETMAR, FLNC, TMEM98, UBXN2B, MAGI1, MED8, RBM39, ENTR1, NDUFV3, RGS11, HADHA, CPSF4, SLC26A9, SMNDC1, PEX5, KANSL3, IFI44, MRPL2, ABHD14A-ACY1, RIPOR1, ODF2, ALKBH6, ARAP1, SMTN, TOP3B, FUBP1, ADCY3, NDUFB1, BRAT1, ART3, DDX23, DBN1, TMEM161A, METTL26, MRPL53, GBP3, NOD1, CALM3, PDPR, CPTP, HK1, PABIR2, FLT4, ZNF75A, MXRA7, NSMF, TXNDC11, HSPE1, CAMKK2, ADIPOR1, DCAF11, TUT4, CTTN, ZNF875, SIGIRR, YWHAB, ASXL1, SPG7, AKT2, NEDD4L, MYOM1, HSDL2, DDX41, PLA2G15, MFAP4, SEPTIN4, TMEM91, CCNH, MICAL2, RUBCN, HDAC7, EIF2B5, PIGQ, USP19, ARPP19, CLIP1, BSCL2, IRF3, RPGR, TNRC6A, APIP, TBC1D16, COMTD1, TTLL3, ATXN2L, CC2D1B, THAP6, EPC1, JKAMP, CHD4, PPP1R12B, POLG, GINS3, COL6A3, LRRC28, PHF12, TLR4, GHR, MCPH1, RBM3, SZT2, RIC8A, CRYZL1, USP45, TMCC1, HMGCS1, TRDN, WARS1, MYO18A, NAGPA, SUN1, TRIM35, KMT2C, THRB, AQP7, WDR74, PHYHD1, PRRC2B, KIF22, NFKBIA, TTN, LRRFIP1, SLC35B3, PEX19, ABLIM1, ECM2, SNRNP70, PDE9A, DALRD3, MT2A, FLAD1, LTBR, TMEM214, CSGALNACT1, TRA2A, TPM3, NOP56, NECAB3, FBXO25, EMSY, PACRG, PODXL, SEMA6C, SH3BGR, MRPL55, ZFYVE19, IGSF1, TMEM8B, JUP, GPBP1, LGI4, C1QTNF1, ATP5MF, SLC75A1, FGD4, WASHC2C, LETMD1, ITPRID2, MFSD1, TXNL1, GET1-SH3BGR, ARHGAP44, FAM228B, NAB2, ARL8A, ETAA1, TIMM8B, ATP5ME, PEDS1, PMP22, SRL, UNC45A, COQ4, MYL6, MUTYH, BCO2, IFT122, RELA, GORASP1, CFAP61, NQO2, DIABLO, ATG16L2, PELI3, CSRP3, GCOM1, RAB34, IDH3B, SCMH1, CYBRD1, SRSF7, TMEM126B, FES, NADK2, DDX3X, ARHGEF7, BRCC3, CASK, MYEF2, MFN2, ATG4D, RNF41, SHMT2, BKGD, NPRL2, STAT6, DGKG, MLF1, ZNF248, ATG10, TENT4B, RPS24, GNAS, NEIL1, MYH7B, SLC15A4, UEVLD, MCCC1, KDM3A, XIRP1, ZYX, ZNF346, TNS2, SYNM, INTS11, ARHGEF9, ALAD, ZNF146, SERPINF1, FBXW5, MRPL28, BNIP1, PHKB, MECR, DDIT3, MAP7D1, VIPAS39, ANK2, AZIN1, ERRFI1, METTL3, WDSUB1, LIN9, ACTN1, CHD1, SLC5A6, EPM2A, TSC2, COL1A1, SLC66A3, CNEP1R1, DENND2B, SORBS3, TAF1C, TFDP1, RNH1, SRSF3, TRPT1, RBPMS, RCHY1, SERPINE2, FHOD3, COPS7A, ARHGEF1, SPAG7, TMEM164, KIF16B, AQP1, MIB2, SIRT5, CBLB, GNE, RUSC1, ATG3, PARP6, SEMA3B, HSPA9, PLAGL1, ARHGDIA, SENP5, MT1X, ARHGEF37, BRMS1, CALU, RBM24, TNRC6C, ILK, FAM107A, ENTPD6, HHATL, SH3BP2, NUP62, EIF4G2, RIPK1, PUM1, SKA2, FAM171A1, SREBF1, ACADVL, SLC20A2, SPAG9, CCDC66, IFT46, ADAMTS10, NDUFS2, ATP5PF, BCL3, BHLHE40, ZFYVE26, SERP2, PPP1CA, ZFR, VCL, FBXL3, CHD3, NCKIPSD, MT1E, SCN5A, PLPP1, PDE4DIP, PDK1, DCN, CTPS1, FAM193B, RPL10A, IAH1, FAM227B, RWDD4, CSNK1G2, UAP1, LIMCH1, COL23A1, GUK1, FHL2, CREM, MPRIP, PHF19, ZNF326, ABRAXAS2, TRAPPC6B, MAP2K3, NFKB1, GALT, MYL9, NIPA2, IVNS1ABP, YY1AP1, RPLP0, PRKAR1A, PDLIM3, MACROD1, ALS2CL, NACA, GMPPA, RBM23, PSMD13, METTL22, DGKA, PKM, ADGRB2, HIF3A, OSGEPL1, RPAIN, ATP5MK, SLC41A3, DIS3L, RBM5, TTC8, ADPRHL1, TRMT1, B4GALT4, SDR39U1, CCNB1IP1, DDX31, CRELD1, NUDT22, SNRPN, ELMOD3, DLG4, GLMP, PPFIBP1, SRRT, TUFT1, ABCD4, BAP1, GOLGA2, ING4, SMPDL3A, DGLUCY, CASKIN2, IP6K3, MLPH, PRKAG1, ACOX3, TDRD3, SPPL2B, TUBGCP6, SIKE1, NUDT7, ZNF154, GSN, TTC13, MARS1, BCL9L, CAPN3, HNRNPH1, SLC66A2, TECRL, GPS2, ARHGEF40, AXIN1, FMNL2, PSMB10, DPM1, HEATR5B, MTCH1, PRPF38B, DONSON, NCOA1, TRABD
Column: mmc2.xlsx-DEAS_GSE46224-Unnamed_1

Genes (1867): NIPA2, SLC35B2, KIAA0319L, TMEM184C, SMARCC2, HMGCL, CLIC5, WBP4, NAA60, UBA7, PPP1R12C, CADPS2, MRPL11, FLYWCH1, PMVK, COQ5, PEMT, PLEKHA6, UNC5B, MPI, SLC20A2, RASSF4, GPN3, SEC63, ZNF106, MSRB3, GMFG, APOL1, RPN1, NAPA, EIF4E3, PACSIN3, PDLIM3, GNAS, FDX1, UBLCP1, SMPX, ERCC1, ALPK2, ITGB1, WAC, PRKACA, MTIF3, EML2, MOCS2, ACO2, SIGIRR, NDUFC1, SVIL, GFM2, XRCC6, HBS1L, SLC1A3, SLC25A4, USP16, SPHKAP, ACAA1, UIMC1, DCUN1D4, RUBCN, HYCC1, NUAK1, ERBB2, EIF3H, RAB1A, ENG, RAB3A, REV3L, ANXA5, HDDC2, RER1, RPS8, IDH3B, PLA2G5, CHTOP, CEACAM19, METAP1D, ABI2, TRIM54, SYVN1, TBC1D22A, SPARCL1, ASAP1, DGLUCY, JAM2, NR2C1, FSD2, FCHSD2, ADAR, FUS, COMMD3, ETFA, MTCH2, CENPN, KANSL3, KATNA1, PUM1, AIP, ERP44, TALDO1, SLC25A30, INTS15, CDC42SE1, YWHAB, SERPING1, MAP2K2, MYL2, XPO1, RPTOR, LTBP3, PHF11, PCBP4, APOD, LAMA4, PIGO, NPLOC4, PLA2G4C, MBD1, MTUS1, RGS6, RRAGD, EIF4A2, MGMT, LACTB2, MEGF8, TM2D1, LGMN, RAB28, FOXJ3, BBS2, PDS5A, ZFAND3, VCF2, TMOD1, SPNS1, ENTPD6, TSPAN32, CPEB4, PIK3C2A, AKAP8L, AGTPBP1, HADHA, UBA3, DDX17, CTBS, UBR3, TOMM40L, INPP5A, CAMTA2, TPRA1, SPG11, PINK1, RPL3L, SFT2D1, APBB3, PPP4R3B, DVL3, MRPS15, FBLIM1, OPLAH, FNBP1L, YPEL5, ST6GAL1, USP34, GMPR, PPP1R8, TRAP1, DDX54, GGA1, SAMHD1, FKBP5, MORF4L2, MED13L, RINT1, PDHA1, ECHDC2, NID1, B4GALT1, MFN2, GLYR1, IMMT, FOXN3, SLC41A3, MAP4, RANBP9, LIMCH1, PRMT7, PDLIM5, PLAAT3, SLC15A3, MICAL3, CPTP, FLNC, MED17, KATNIP, CTSS, CDK17, B3GLCT, DNAJC15, MSI2, BSCL2, LETMD1, SPOP, TCF4, ROBO4, MYH7, SLC35D2, ZBTB16, DGUOK, CCDC43, ZNF266, TOM1L2, NGLY1, TMEM131L, HERC6, NIBAN1, GON4L, UPP1, ACTN1, ARPC2, GNB1, OCIAD1, RWDD1, GOLGA4, SNX1, UROS, STK39, UXT, DECR1, FNIP2, FAM227B, USP22, BUD23, SSBP4, ZFYVE27, KIF21A, RETSAT, MCRS1, TPT1, SF1, NSD2, MARK2, SIPA1L2, BCL7B, TBC1D15, MAP4K3, MADD, DBNDD2, GDI2, ATP5PB, CTNNA3, LDHD, CTTN, FBXL5, GBA2, MXI1, HJV, RBM38, PAM, KARS1, PLXNB1, CD151, RHOT2, COG5, ATP2A2, SGCE, RAB4A, ETFDH, HERPUD1, GPNMB, ABI1, RSRP1, FAM193B, SLC22A17, SETX, NAA35, TBC1D1, IFI44, MCMBP, SNRNP70, TTN, NSUN2, ECHS1, CORIN, SERF2, RANBP10, FBLN2, SNRPN, SLC49A3, PPP1CB, OSBPL1A, BCAT2, LATS2, WDSUB1, APLP2, PCCB, DHTKD1, ANKRD10, RPS24, FLNB, FGGY, ZNG1A, PTPN12, MACROD1, CLK1, SECISBP2L, CAPN2, SEPTIN4, SNX5, TUBGCP6, COL4A2, MIB2, ARHGAP1, EIF2D, HEXB, HNRNPAB, RBPMS, ACBD5, USP53, MGAT4B, DUS4L-BCAP29, SOBP, DMD, MTA1, ABHD18, ACAP3, MAPKAPK3, TEK, SIN3A, VCL, INTS10, SRSF11, SSBP2, DDX6, LARP1B, ACADSB, RYR2, ZDHHC16, FBXO32, ATP1A3, SGMS1, SLTM, PNISR, ATP6V0B, DENND2B, PCCA, ATP5PO, AAK1, SYMPK, CDC23, EXOC1, CLASP2, MARK3, MAP7D1, ACTN2, ZBED11, MBNL1, TPRKB, PCMT1, BCO2, SCARB2, RABEP1, LAMP1, PCM1, METTL17, MTDH, MAST4, COL6A1, PRKAG1, EGFL7, ST7L, MAN2C1, PSMB1, SOS2, VRK2, PSMA3, DHX32, HAGH, CAPRIN2, HSF4, SLC35F5, EIF2B4, NUMB, GNL3, EZR, EXOSC1, TSPAN4, CAST, CDK4, MRPL37, DCBLD2, NUDT22, REEP5, NDRG4, DGCR2, COBL, IDH3G, OGT, TBC1D8, TMUB2, GNPTAB, KANK2, PLXDC1, SGTA, TMEM245, ADGRD1, CPVL, CTPS1, SH3BGR, NEK7, FLNA, NASP, SLC39A13, MYL4, DGCR8, N4BP2L2, PTGDS, GET1, MAPK4, ACY1, CTSB, GRB10, SH2B1, ARCN1, C2CD5, HACD1, MARCHF2, DYNC2I1, PPP2R3C, MCCC1, PCED1A, ACTN4, TSLIG3B, LUC7L, KBTBD12, RD3L, PTBP1, ABCB10, NBR1, ACAT1, MTFR1, HID1, ICMT, NFATC4, UBA52, TCF25, GTF3A, DLG3, VPS39, COQ8A, GANAB, MYNN, TRPC1, GYG1, FBXL7, PRRX1, NUP43, CCNY, RCOR3, MYOZ2, RCC1L, GSTK1, PCBP2, ZDHHC5, LAMP2, PIH1D1, IPO13, WDPCP, CFDP1, PCSK6, ADAM9, KIAA1191, MATR3, KREMEN1, PLTP, SCAF11, HMGN3, SPAG9, LTBP2, MMUT, INTS11, PKM, CNOT10, MRPL42, CEP85, PDE8A, CALCOCO1, SNAP29, GPX4, SCP2, RNF115, GTPBP10, HADHB, CAMK2D, PRPSAP2, AP3B1, SART3, TUBE1, SH3D19, HRC, FIS1, SLMAP, ASL, SFSWAP, AP2M1, STRADB, FN3K, RBM39, NME6, B3GALNT2, LAMA2, SDR39U1, TNS2, SRP72, ARHGEF7, REXO2, PHPT1, TOGARAM1, GLT8D2, ATXN1, GSTA4, UBE2F, FHIT, ATPAF1, FUBP3, KIAA0232, KIF13B, FBXO27, SBDS, NUDCD2, CRTC2, CASZ1, OBSL1, NPRL3, NTMT1, REXO4, C6orf89, ACP1, TINAGL1, MRPL15, TNS1, ARHGEF17, EHMT1, RNASE1, MAPK8, MACF1, DPP8, PACRGL, STAT3, CZIB, DBT, POMGNT1, ISYNA1, USP28, TMEM71, NME7, KTN1, TIMM44, EZH1, TBC1D5, SNX19, MYL3, PHYHD1, PFKL, NEDD8-MDP1, COL6A2, FAM13A, POP4, RNPEP, CANX, VMP1, SLC27A1, RMDN3, ERI3, RTF2, YJU2B, CCN5, NDUFS4, MVK, MAEA, SMOC2, MRI1, UQCC1, SUMF2, RABEPK, NOL11, BLVRA, FUCA2, NCOR2, IRF1, OXCT1, F3, MAN2B1, ITGA6, ADGRF5, LRRFIP1, PRRC2B, ANK3, RB1, FABP4, DNAJC19, BTBD1, APOL3, OPA1, CARD8, ART3, FNTA, WASHC3, DAP3, GOSR2, USP14, CCNL2, DPY19L4, ARAP1, NIPSNAP2, UNC45A, TMEM143, OS9, RNASEH2B, MFF, SHFL, EPS15, COPA, DARS2, COPS6, TENM2, MPHOSPH9, NARS2, PPA2, GALNT17, ARL3, ARMC2, ITSN1, TPCN1, PDZD2, UBE3C, NNT, GDE1, ATP5MC2, TNPO1, YME1L1, PBRM1, INO80E, TMEM116, ACADVL, KLHL7, SERINC3, CDC42BPB, TRAPPC10, GNB2, PFKM, ME3, MEAF6, ABTB1, PPP1R12B, PSMA4, PARP9, INTS14, TRAK1, ZC3H11A, NDRG1, INO80C, ADD1, PSAP, ILRUN, IL6ST, TTLL5, NTN4, HNRNPDL, NDUFA7, MLPH, CUEDC1, STARD3NL, GLRX3, RPN2, PLPP1, BCL2L13, GTF2A2, DTX3, MCFD2, OXNAD1, NUDT7, SERPINE2, RIC8B, CLIP2, ARFGAP2, TLK1, CPED1, SUCLG1, OSBPL5, GARRE1, ALDOC, CALCOCO2, MARCHF7, CDK5RAP2, MASP1, TRAFD1, MEF2D, VEZT, CASKIN2, MYH6, PRPF6, GMPR2, ARL5A, AHDC1, FBXO21, PABPC4, RRP12, MINDY3, NEMF, GSK3A, DTNA, SH3GLB1, NSL1, EI24, FXYD1, TSPAN3, RPL18, ALKBH5, PMF1-BGLAP, UBE2Q1, CCT2, ZC3H18, KDM4C, SECISBP2, IDS, C1QTNF1, AMT, MYOT, KIAA1217, LTBP4, SOS1, ARHGDIA, NAXE, UTRN, UBE2A, SELENBP1, SRSF7, JAG2, NUBP1, TMBIM1, ACTC1, DARS1, PLOD2, ARFGEF2, MAP3K6, CERS5, MRRF, DMPK, DCAF1, CASQ2, STK40, IL32, MTHFD1, TMEM134, CAMK2G, DLG1, TRAPPC6B, TMEM126B, CHCHD7, LMCD1, RNF41, CRAT, NOL10, MALSU1, NEXN, LRSAM1, HMGA1, NFU1, POLR3GL, TULP3, YKT6, PPP6R3, NUCKS1, ZBTB48, RPL11, IDH3A, SLC25A3, CYB5A, SEC31B, PLA2G15, ADCY6, STAT6, DLST, ARRDC1, PDCD6IP, AAMDC, PPIL3, ABLIM1, CFAP61, FHOD3, MCF2L, CES2, PSMD4, MGLL, WDR13, SEC11A, PTK2, HDLBP, DPH5, GOLM2, PLD1, PPP2CA, HP1BP3, NUP153, PSMC3, LRRC20, USP15, UBE2G1, DYNC1H1, CCS, ZNF418, EIF3K, MLH3, MLH1, ST3GAL3, UFC1, FYB2, PHLDB2, NCOA4, ATP6V0A1, MPHOSPH8, MPV17, SRSF3, ACTR3, TSC2, ABCA9, HADH, IP6K1, FAM219B, TSTD2, TNNI3K, FBRS, ARL6IP4, RUFY3, PPP2R5C, PPP1R13B, ANK2, SUGP2, SRSF5, TM7SF2, KANK1, SCARA5, ZMYND11, ATG7, ENO3, ATP6V1H, TMEM63B, SPPL2A, VPS45, ILF3, BID, PPM1G, LGALS8, USP4, SERGEF, GALT, SAFB2, PCYT2, MCAM, KCTD10, TMED2, PSMD3, ALG5, UNG, CHID1, DDX49, ARMCX2, TK2, NAB1, NDUFS2, ALDH3A2, TPGS2, FLCN, CYB5R1, MAP2K4, SLC30A6, UBQLN1, DCN, ANXA3, SLC2A4, IMPA1, GAS2L1, ATP1A2, TNNT1, MTIF2, SZRD1, OSBPL2, PRMT2, GNS, AQP7, HIF3A, GGCX, MAX, PDHB, TEX264, DDX5, OMA1, DBNL, YIPF2, MARS1, ALS2CL, RABGAP1L, DMWD, YWHAQ, RWDD3, TESK1, COX6C, STX2, B3GALNT1, MAOB, PPARD, PIGQ, CD74, TMF1, TTC8, SKIC8, SMPDL3A, DMAC2, SAR1B, ADCY4, STK25, SERINC1, BLOC1S6, NDRG2, EXOC7, VPS35L, UBAC2, ATG3, FRMD4A, TPP2, ARHGAP26, DNAJC10, FBXW4, DGKG, SLC43A1, CD82, ADCY9, ST7, MLIP, TPM2, CERT1, MYL6, RFXANK, COL1A1, ENAH, CCM2, PHYKPL, DES, PSMD6, ATP5MK, LONP1, DESI1, SLC29A1, MSRA, MTMR14, ACSS2, JMJD8, TRAPPC8, DPP7, SLC9D1, TMEM59, PIGX, PSMD1, WNK1, ASCC1, APEH, DCTN6, SCAF4, TMEM11, FHL2, PHF12, GFPT1, NDUFB5, EIF3B, ARPC1B, ARMC1, BLTP2, FAM120A, NOL9, EMC7, HDAC5, LTAP1, SH3KBP1, SP100, PPP2R2A, MPP3, LNP1, PPP4R3A, KAT5, ARPC4, TRPT1, ADAM15, CALD1, GSN, XPR1, MCRIP2, PHF14, VPS33A, HNRNPM, PRKAR1A, DHX35, MAN2B2, QKI, C1orf52, USP39, RABGEF1, DNM2, C6, LDB2, SLC25A12, F13A1, ECE1, COA8, LMF2, SLC25A26, SLCO2B1, DYRK2, ANKRD2, MRPL4, INPP5K, MYL7, IL17RC, ELN, MIPEP, CSRP3, NFE2L1, HACL1, CPSF1, PTGES3L-AARSD1, HIPK3, DNAJA2, TFPI, RASA1, CMIP, TRIP4, ME2, TTC23, SLC4A3, LYPLAL1, DIP2A, SLC16A5, ANXA6, ENOX2, CSNK1A1, PHKB, GCOM1, RTRAF, EMG1, NDFIP1, PNKP, COPS3, TAX1BP1, SPATA6, CLK3, SLC75A1, CD44, RB1CC1, SENP2, TSLIG1, RNF14, GOLGB1, CCT6A, QTMAN, CBFB, IVNS1ABP, U2SURP, PIGT, PFN2, FGF1, YY1AP1, PREPL, PKP2, PDIA3, DNAJC11, TRPC4AP, LAMB2, EPB41, CPNE2, CDH13, CCNB1IP1, PRKAG2, LRRFIP2, UBAP2L, NEBL, LMTK2, COX4I1, UNC13B, ST3GAL6, CARS2, RHBDD1, USP13, MZT2B, PI4KB, PARVB, VRK3, NT5C2, UBE2I, ARMC8, MRPL33, PTPN11, GAPVD1, ANKRD39, MKNK1, ZNF346, MAPK12, PBX1, COPZ1, SUN1, ABCC9, DAAM2, GGTA1, TRIM37, SCAF1, MAPKAPK5, EEPD1, PLEKHB2, TTC7B, KCTD20, ALKBH6, TMTC1, CCDC93, UFSP2, ENOSF1, IFT22, DENND3, QARS1, CD59, NUP54, DNM1L, SUPT20H, SPG7, SCRN3, FGF12, USF2, DCUN1D2, TADA3, YTHDF2, ACSS1, RERE, RHOT1, ARID1B, ANXA7, HEATR5A, TAF13, KALRN, COL18A1, SIRT5, ACOX3, BABAM1, MRPL48, RPAIN, FGFR1, PALLD, PTDSS1, C8orf88, REX1BD, RAB10, TTC1, STX5, CC2D1A, PEBP4, ITGB1BP1, TRAPPC4, TMEM184B, TANGO2, COPE, TBC1D25, NRDC, TOR1AIP1, POT1, ATP5F1A, RPLP0, SDSL, TTYH2, ABCF3, CSNK2A2, CIAO2A, PDK4, PARD3, TATDN1, PRUNE1, SMTN, CORO6, TMEM164, GPD1L, TMX3, ADHFE1, G3BP2, SMIM7, ZNF875, NDUFS6, TGFB1I1, COX10, KIFC3, MAP3K5, ETFB, METTL26, AP4B1, MRPL39, TSLIG3A, AS3MT, TBCD, HSDL2, MRPS18C, SNF8, VPS36, FAM193A, CLCC1, CBX4, NRAP, LPCAT3, PHACTR1, SETD2, ABI3BP, EDC4, RPL30, MEF2C, CBX7, PGS1, CREM, A2M, ZNF532, ZBTB7B, PLEKHA4, FAM149B1, STAT2, DENND5B, FBXW5, ZDHHC14, TPR, IDH2, C3orf18, BPNT2, PDCD11, TMX2, FIP1L1, KLHL24, GPX3, POLG, BLTP1, MTURN, AKAP10, HSPA12B, RELA, CD63, SMAP1, LDB3, BLVRB, RPP14, RNF31, CIZ1, SOD2, ARSB, AKAP1, MYOM3, GBE1, COQ6, FAAP20, NUP133, EXOC6B, CCNI, BIRC6, MLLT10, TRIOBP, DYNC2LI1, DHX30, COQ9, ETF1, CELF1, SHISA4, ACACB, RBFOX1, RAP1GDS1, MTA3, CD36, COQ7, WDR45, UTP6, YARS1, MNAT1, ZNF451, ARVCF, CLIP1, AP2B1, FILIP1, CDC5L, TRMU, SEC24C, GPI, TCEA3, SMYD1, ACOT11, ASB15, RAD51C, CMYA5, GATB, ELAC2, SCMH1, SCPEP1, WDR27, CD46, SEC23IP, STXBP3, ASPH, ZMYND8, HNRNPH3, DYSF, DHDDS, WDTC1, MIA3, TRAM1, MICAL2, TAF6, ATG16L2, ARHGEF10L, VEGFA, SETDB2, LARS1, GRINA, SPTAN1, DIABLO, RBPMS2, CAV2, DCAF5, LSM14B, GUK1, ZBTB17, STAU1, SRSF2, ERG, TMEM38B, SIRT3, DENR, PDCD10, LRRC2, ADSL, NDUFA8, CPT1B, ITGA7, LRCH4, RNF123, CDK18, PSMD13, THRB, MYEF2, MYZAP, TCN2, ATP11A, ATAD1, RMDN1, SZT2, NRSN2, UBAP1, CREBBP, MYO18A, MYOM1, UBA2, MCCC2, ACAD8, NADK2, USP48, NCAM1, TNNI3, ARHGAP12, RIPK1, TEX22, DNAJC4, ERC1, LPIN1, PGAP3, SAAL1, BRD1, VAPA, ARHGEF15, VPS26A, HSP90B1, RCAN2, GPR108, GIGYF1, SMYD2, UQCRC2, SKA2, PCYT1A, KLC1, IGF2R, COPS4, CUX1, TNNT3, CCNDBP1, MRPL22, PARK7, MAIP1, KPNA3, PTGR2, LIAS, TXNRD1, IP6K3, LTBR, PRKAR2A, POMP, LYRM1, POLL, PDZRN3, RNF10, ZCCHC17, MGST3, WDR41, CYBC1, NUP107, RAB6A, BSDC1, SAMD4A, KIF13A, GATD1, BABAM2, STXBP1, ELP2, ALG13, PNPO, ITGA5, SEMA6C, FDFT1, SEC31A, NCOA1, RARS2, CLN3, FAF1, TATDN3, SCARB1, EWSR1, ZSWIM7, ICA1, PIBF1, ARHGEF9, NEO1, ZNF431, HSPE1-MOB4, FERMT2, PICALM, TNFSF12-TNFSF13, PHKA2, CACNA1C, HM13, CPSF7, ARV1, METAP2, CRLS1, TRIM55, ECI2, XPNPEP1, HSPG2, RBBP7, CAP2, FBLN1, FAM3A, HTRA2, RBM7, POLK, ACTR6, AP2A1, USP3, DAPK2, EXOG, MTRF1, FOXP4, DCAF6, HK1, SORBS2, PPIE, MED24, MYO9B, GSTO1, PHYH, SMURF2, TARS3, EDEM2, TESC, MATN2, EPHX2, VPS4B, TBC1D4, PPARGC1A, PPOX, CLASRP, ANAPC11, ARIH2, STX16, NCDN, GPBP1L1, TECRL, PLPP3, TRIP12, PRIMPOL, XPA, TMEM120A, PSME4, UXS1, GIN1, WARS1, DENND5A, MED15, DPM1, U2AF1L4, LTBP1, SMG5, APPL2, SRP54, IFNAR1, ARGLU1, OBSCN, TRA2A, ITGB5, TMEM8B, MAPDA, CHD3, ACADM, RIN2, PRPF3, KIF1C, EYA3, HNRNPA2B1, EPRS1, HSD17B4, RGP1, YIPF4, NMRK2, EIF4G3, NFIX, KLHDC3, PEX7, CTDSP1, SETD1A, CEP68, PECAM1, MICU2, POLR1D, ABLIM3, HIBCH, GMDS, ST3GAL4, LAP3, KAT2B, KCTD5, SURF1, EPAS1, PDCD2, PCBD2, PARP6, RAPGEF1, ABCD3, RNF170, DSTN, APP, ACOT9, HEXD, USP47, GDAP2, TFDP2, CLINT1, PPP3CC, RTN4IP1, GABARAPL2, PATJ, ALDH2, PDLIM1, TRPM4, FAM177A1, HIGD1B, PPP4R1, ARFIP1, THYN1, MAPKAP1, NDUFS1, PFDN5, MDH1, GORASP2, MROH7, WIPI1, ADD3, NMRK1, SPATS2L, ALDH6A1, CDC16, OGA, SH3GLB2, SCFD1, B4GALT2, COMMD3-BMI1, MAN1C1, SGSM2, SRL, PIK3CB, ECM2, ANP32E, CLASP1, MTFR1L, PSMC5, RALGPS1, HNRNPH1, APOO, PRDX5, MYPN, RPS6KB2, CIB1, SUPV3L1, ANAPC16, RILPL1, MRPL47, FXYD5, COL21A1, PLAGL1, KDM1A, NQO2, CSAD, OPTN, PIGP, TFDP1, IBTK, PILRB, PAAF1, RBX1, SLAIN2, PANK2, ESYT2, PXN, CNKSR3, COA1, MYBPC3, TYW3, ATP6V1D, DGKZ, ADK, TANC1, NUP88, ATG10, MAGOH, UBXN11, DST, FEZ2, P3H3, PAPOLA, HHATL, RALY, FXYD6-FXYD2, DCAF15, EIF2B3, HSCB, EIF2B5, ASB1, ACTR1A, ZFPL1, TPM1, RFC1, LAPTM4A, GAS7, SIRT6, PAFAH2, LGALS1, TXNL4A, KDM4A, LRIG1, SLC47A1, CHD1L, ZRSR2, POSTN, POLR2B, GIT2, CARM1, FBXO9, METTL5, CD163, CCDC90B, SLC25A23, DNAJA4, TUSC3, CTSA, MAPK9, EXT2, ANKRD1, MMS19, EAPP, GET1-SH3BGR, MPDZ, ZC3H14, TCHP, ORC3, GRIPAP1, LRP5, TNNT2, TMEM50A, DLD, RAMP2, REEP1, DNPEP, APTX, DDX3X, TRA2B, TGM2, IFT80, CCDC9B, RCSD1, RHOBTB3, C1orf50, AREL1, OCIAD2, PDE1C, SCN5A, NR1D2, CLNS1A, SNAPC5, CHD4, MLF1, ABHD14A, NCKAP1, PTGES2, ADPRHL1, SIRAL1, MBD2, TPD52L2, NMT1, MVP, TCF3, RGL1, STT3B, ABHD12, RAF1, KHDRBS3, NECAB3, VPS26C, STIM1, FYRD1, ERCC3, MRPL32, HBP1, GGT5, BRD8, CSDE1, SESN1, IL1R1, SNX2, NDUFB9, NAP1L1, STAB1, CNBP, INF2, CTNNAL1, ABCD4, ANKRD17, TAPT1, TMEM147, ATG4D, XIRP1, CAMKMT, NADK, DCTN5, NIF3L1, TBCE, WNK2, MEF2A, HEATR5B, TRDN, CAMK2B, ITGB1BP2, ERGIC1, ZFR, TAF12, CACNA2D3, ABHD2, PLBD2, TSLIG3C, CYP39A1, FASTKD1, PPP1CA, PSMD9, HDAC11, CHN1, POLR2G, HNRNPD, FN1, CCSER2, OLFML2A, ADSS1, ECM1, TSPAN14, TRPM7, PXDC1, APPL1, TYRP1, VAPB, FBXO22, STAU2, TRUB1, AMBRA1, CFL2, CFLAR, FHL1, TJAP1, POPDC2, NF1, FLI1, SLC8A1, CAMSAP1, LIPE, D2HGDH, OGDH, RBM3, DRG2, LMO7, RPL35A, CSNK1D, UGP2, DNAJB4, VEGFB, PTGR1, HDAC8, JPH2, SSR1, FABP3, MAP2K1, TIE1, UNC45B, GARNL3, LUC7L2, ARHGAP10, GRIP2, TMEM14B, MAP4K4, SENP6, TCAIM, FAM20C, ITCH, ZNF664, RSU1, USP33, RPS19, RAB18, PXDNL, ATXN2L, CMC2, TRIM24, PMPCB, MPHOSPH6, METTL3, TACC2, CLCN3, MYO18B, SPG21, EMCN, GMPPB, ISOC2, DDX19A, EFEMP1, SGCA, COX17, TMEM14C, WBP2, ATIC, ACTG1, LARGE1, COL4A1, SORBS1, LUC7L3, PGLS, DKK3, DEK, DLAT
Column: mmc2.xlsx-DEAS_GSE116250-Unnamed_1

Genes (1332): ZNF467, TINF2, ZNF418, CIITA, MRPL55, BTNL9, MTSS2, CDC14A, ART3, CSNK2A1, DNAJC27, NDRG4, TECR, CMC1, RPS24, TNFRSF25, DCTN3, LRRFIP2, PFN2, TMEM70, EIF4A1, MAOB, CLK1, CDA, STAU2, COL23A1, RDH5, WBP1, COL6A3, KYAT1, CBLB, PLCB4, SNRK, HMGN3, CRLS1, CAMKMT, SUZ12, RNF213, KANK2, SLC43A3, CAV2, CRIM1, MAFG, LRRCC1, DDIT3, SNAP47, ZBTB38, SLC3A2, ARHGEF12, PYROXD2, ABCC5, SPNS1, RASAL2, DPY30, RILPL1, KIAA1217, MISO1, FHL2, ACSL4, PPIE, PLA2G5, TMEM175, POLR2I, ENO1, CLEC2D, L3MBTL2, RAP2C, SRSF5, CPEB4, TSPAN9, SNRPN, SMUG1, FMO4, L3MBTL1, TMBIM6, OTUD6B, AUP1, CD55, EIF2B5, MZT2B, NDUFA8, ALDOC, TNRC6A, NLRP1, LDAH, DONSON, EI24, CELF2, FXYD6, NR2C1, DUSP6, ALG11, FRRS1, PEX2, ATG13, INPP5B, QARS1, HDAC8, NAB1, MOCS1, RPS21, ECHDC1, MFSD1, MBD6, DZIP3, ANO10, PCBP2, SUGP2, THOC1, MTO1, ACYP2, PHLDB2, GMPR2, MEOX1, CCAR1, PHLDB1, MACROH2A1, RAD1, CTBP2, DST, ITGA7, FBXL12, EIF4G1, ACAA1, SDHC, ZNF92, MRPL22, DHRS12, DMKN, PFKL, THOC5, CLDN12, DECR1, ING4, MACROD1, SAXO6, SMARCC2, KCTD9, FLNC, GAS7, BRWD1, AKTIP, ATXN7L2, TXNRD1, CA11, PRPF18, FLAD1, GUCY1A1, ZSCAN18, ZNF655, CCNG1, CCDC28B, VDAC2, ZNF106, CTDNEP1, POLR3C, UBXN2B, CBY1, TSPOAP1, WIPF2, ABCD3, RABGEF1, FAAP20, RNF181, PHKB, KLF6, ELMOD3, XIRP2, SGCA, LETMD1, TBCE, CKLF, TPM1, PSMB1, VCL, FGF1, ANGPTL1, GBP3, TDG, MTIF3, CASP10, AZIN2, KITLG, PEX19, MTFR1L, CADPS, PPP2R3C, ARL16, RBMS1, COA8, SKA2, BMAL1, POR, MTRR, COMMD3, ATRIP, ZNF222, PPP2R5A, AP3S2, AK2, ZNF302, FMNL1, SLC25A3, ACTG1, TANK, ADIPOR1, PSME3IP1, EGFL7, EIF4A2, CAB39L, CSGALNACT1, AKAP1, INTS4, CHRDL1, TNNI3, PMM2, SLC25A11, CHFR, FAM76B, HRC, MTIF2, SUGCT, ADK, CAMTA1, NEK3, MLKL, FBXO16, ANK3, GATA6, LIAS, APAF1, MFHAS1, SUCLG2, PHF11, ARGLU1, SERPINF1, PHACTR1, HHAT, FYB1, CCDC57, KCTD17, QSOX2, ST3GAL6, COPS5, FYB2, PRDX1, ADCY6, EMP3, HNRNPH3, KIAA1191, CAMK1, ZNF366, FGD3, RPS15A, EPB41L1, NUCLEOLIN, ZNF639, HDAC9, TCF7L2, BUD23, SMNDC1, GALNS, NAT9, ABHD12, ADHFE1, GLE1, IFT20, PHRF1, DTNBP1, ATG4B, ZNF202, GIT2, COX14, RPUSD1, SOX6, MRPL53, COPZ2, SLC37A4, GINM1, ZNF266, DGLUCY, HYAL1, ABI3BP, GBA2, IDH3A, RBSN, CFL2, TBL3, ZFYVE9, CACNA1C, TET2, CRIP3, NAGPA, ACE2, RAB28, RBM23, PMPCB, TMEM116, ACTR3B, PAXX, FAM47E, PACRGL, MET, DIP2A, RGMA, ARMCX5-GPRASP2, SECISBP2, UBTF, AAMDC, PTK2B, ADAMTS10, DDO, GSAP, LYPLAL1, CEP290, ACAP1, AOPEP, NIPA2, TM7SF2, ENO3, TMEM44, NOC4L, DHRS1, FCGRT, SLC1A3, LMO7, COX7A1, CSRP3, MCCC1, GET4, UBR3, IMMP1L, MEIS1, ATP5ME, MEF2D, RIC8B, HNRNPA2B1, DPP8, CLDND1, TCAIM, PHYKPL, ETNPPL, PPA2, UBE3A, PTK2, FLI1, APLP2, AGPAT2, PSMA1, PNPLA4, MED17, SAP30BP, AP4M1, RNPS1, USP28, KATNB1, HNRNPH1, ETFA, ENOSF1, MTHFS, MAN1B1, INPP5J, ASPH, SLC38A2, CALD1, NCOA5, VPS8, ANAPC10, NEDD4L, PARP3, CDC42, ATP5MK, DUS1L, TXNL1, SCRN3, GUK1, RWDD1, OBSCN, DNASE1L3, RPL7L1, LRIF1, YPEL5, IVNS1ABP, MTTP, PRPF38B, NRL, PSME2, EEF1G, SMC1A, COA1, PPP1R1A, ACSS2, FBXL4, PFDN5, UXT, MBNL1, APEH, ZNF570, MYBPC3, RYR2, DHX33, CTSF, MAN2A2, IMPA1, MYH7, EDNRA, MYL6, POGZ, MCAM, AQP1, PDE6B, FMO2, EXOG, SLC47A1, PACRG, ARPP19, COG5, ACAT1, TPM4, DPP4, NME6, AP2A1, SUMF2, ZKSCAN3, MICOS10-NBL1, CHD6, ITPR1, HMGN1, CARF, ABLIM3, TLCD5, ATP5PB, CASP8, POLDIP3, CAST, BBX, HEMK1, SNRPG, UGP2, ZNG1A, ZMYM5, CLK4, AMDHD2, TIMM23B, SMC5, SRSF7, MRPS24, TNNT1, NNMT, RCAN1, ULK3, ALPK3, SARAF, ATP2B4, ZNF415, OCIAD1, ADH1B, HDHD5, AKR1A1, ZFYVE27, CDKL3, SRRT, PXMP2, PRDX5, KLHL3, ABLIM1, NCKAP5, NDUFA10, GLYR1, FAM135A, AKAP9, MAPKAP1, ABCA5, STRAP, TP53INP2, TRIP4, FKBP7, HNRNPC, IQGAP1, PITPNM2, ANKRD9, MCEE, JAM2, URGCP, MAPK10, RBM28, SBF1, NRAP, MXRA8, ZNF780B, RBM10, KANSL3, CD164, MRRF, LAMB1, RBPMS, TSLIG1, PCDHGC3, CCDC122, NMNAT3, TPCN2, FAM161A, TTC12, RASSF4, TOP3A, TMEM38B, OTUB1, RHOT2, EMG1, YIPF4, TSTD2, TRMT11, FIGN, SMAD4, BOD1L1, CREM, SRSF2, LGMN, SDR39U1, COMMD1, MRO, NPM1, CPTP, TMEM63B, MROH8, WDR4, PRKAG2, USP10, PER3, SEC24C, METTL15, EPN2, PLAGL1, PDLIM5, TSC2, CCDC14, PIGX, NCAM1, HJV, SAFB2, GCDH, TMBIM1, NIPSNAP2, NUDT17, TRMU, PKIG, MLST8, ACTN1, SLC15A2, NUP42, PPFIBP1, SYCP2, DPY19L2, PRCD, VWA8, PALLD, GARNL3, SP140L, LAMTOR2, TRPC4AP, EXD3, RPL21, LMAN2L, PLK3, ZNF91, MALT1, ENAH, UBE2R2, ATP5MF, SLC38A7, RGP1, FUBP3, DDX39A, GCOM1, CREB5, DNAJC8, RCOR3, DGKZ, CFDP1, ABHD14B, BIN1, CPT1B, PQBP1, AP4B1, DSTN, IPO11, ASB18, NPR1, UFC1, CYP2J2, OGT, ADAM19, ZNF76, TTC21A, UBA5, DYRK1B, DNAJC7, TMLHE, WSB1, INO80E, SLC39A14, RAD52, ZNF69, ZNF638, OLFML2A, ACSL3, JUP, NME4, ITIH4, HHATL, D2HGDH, DPH5, ITGB1BP2, SUPT7L, MYOM1, CPPED1, PDCD6, NIN, RPS3, HADH, POSTN, CAMK2G, PXN, ZFAND6, JMJD6, C19orf47, POFUT2, CCDC68, PBRM1, CCDC92, PCM1, ST6GALNAC2, MARCHF6, SPATA6, PDLIM7, FHL1, ZNF19, LPGAT1, YIF1A, PLA2G4C, CIRBP, RHOQ, ALAD, PDE8A, TMC6, ASCC2, AFMID, CHD8, RXRG, ZNF326, RGS3, EXOSC7, PAOX, SLC25A26, CNBP, ZNF34, MAX, FASTKD4, MOGS, MYZAP, DAPK3, SRSF4, MAST4, RBM3, PLD2, PLXDC1, FRMD4A, HR, PHB2, MAP4K4, INTS6L, RERE, SLC5A1, IP6K3, PAK4, MYL4, DDX46, DNAAF3, LARP1, ZNF589, ZNF559-ZNF177, ERP29, MASP1, NQO1, ELOVL1, CHTOP, IRAK1BP1, SPTAN1, VTI1B, CEP70, ECHDC2, CCNL1, KRAS, COPS4, NDUFB6, PIP5K1A, CRYZL1, NEMP2, PCCA, METTL17, CREBZF, AFF3, CD36, PRKD2, CYRIB, RPL36, TOP1MT, ASRGL1, MTHFD2L, ALS2CL, CTNND1, CDC16, PSMC5, MICAL1, C1D, CRYZL2P-SEC16B, POGLUT1, GABARAPL1, ITSN2, ESYT2, PIGF, CA14, B4GALNT1, ATP8B1, CAMK2D, CCNL2, APLP1, ITGA6, GNG7, DCXR, EEF1A2, MLF1, SPATA20, SAAL1, TARS3, ZSCAN29, SON, MAST2, PIBF1, MRI1, IRF3, ZSCAN20, RPSA, TPM2, ATP5PO, CCDC91, NME3, LMBR1L, IMPDH2, PKP4, MACF1, HACL1, ANO8, CAPN2, TRDN, PPIP5K2, METTL4, CELF1, DZIP1L, SNX19, EMC4, ANAPC5, KLHL24, F3, DNHD1, RPL13A, GFM1, BRSK1, FILIP1, ODF2L, SLC12A4, BZW2, TARBP1, NOL11, CDK5RAP2, AKAP8L, TRIM54, ARID4B, TASOR2, PIN1, NEIL1, NUP188, RBIS, HIF3A, DTWD1, EPHX2, ASAH1, GSK3B, MGME1, AFG3L2, BANF1, YAF2, SCN5A, DCAF11, RNF146, ETV1, SMYD2, TIA1, CHURC1-FNTB, MFGE8, ACADSB, ZMAT1, GSTM3, CFAP70, DLST, TRIP6, SMAD9, STRN4, MYL7, MRPL43, VEGFB, NDRG2, ALDH3A2, PNPO, FNBP1, RPS12, EIF4G2, TANGO2, SETBP1, AGAP6, CENPQ, CDC42SE1, WDR45, GPATCH8, HEY1, MRPS18C, NHERF2, ATXN7, TPD52L2, SCP2, DTNA, PACSIN3, EIF2B4, DNAJA4, U2AF1L4, FAM47E-STBD1, LIMCH1, ZNF135, ABI2, AP1S2, CTSB, FXYD1, SLCO4A1, FLVCR2, LPIN3, PNISR, TYK2, ZNF320, PILRB, HAAO, RPL17, HNMT, TMEM260, KANK1, SMAP1, NT5C2, DUSP19, SPG7, NR1H3, ZNF345, TSPAN2, COASY, AMMECR1L, PPOX, ROGDI, SLC38A6, SETD3, EBF3, RPLP0, TMEM184B, DAG1, JMJD8, METTL8, CD1C, PIGQ, KLHL13, TRIP12, THTPA, TDRKH, NTPCR, SNRNP70, WDR27, PYCR1, TRDMT1, NECAB1, CARMIL1, TNK2, TIAL1, TPT1, FNTA, ZMYM3, TMEM176B, STK38L, CCNDBP1, ZSWIM8, ZC3H13, OTULIN, PTGDS, MRNIP, LARP4, P3H3, ALG12, HERC1, KIDINS220, GRK4, NDUFAB1, TMEM218, TACC2, RHOT1, ACSM3, SAFB, MYBPC1, PSMA5, GMEB1, LDB3, PTGES3L-AARSD1, PXK, RBX1, BBOF1, EPOR, ETHE1, HDHD2, NUCB2, RCHY1, MPRIP, EPDR1, GLT8D1, STXBP6, PDHB, ACTR6, TRA2A, DMTN, BCO2, TAF12, KIF27, UNC13B, CCT6B, TCP11L2, ADGRB2, KRABD5, BDH2, LIME1, SORBS2, ATXN2L, NEBL, NDUFS8, MFSD8, ECSIT, MTERF4, CHURC1, MDFIC, CFAP69, ACADVL, GSTK1, RCBTB2, LAMTOR4, TPCN1, LAMA2, NUP85, VCPKMT, ARHGEF9, PET100, DNAH1, NAPA, SIRAL2, ASNS, FERMT2, FAM193A, SLC25A17, ABCA10, DAP3, CUX1, TNC, SLC75A1, ABI1, GGT5, MGST3, ZNF276, MEF2A, TSR1, SAXO4, ANK2, DDX17, EWSR1, MAP4, CRACR2B, TRA2B, FRS2, ALDOA, CASP6, SPAG9, RSRP1, USO1, LRMDA, TACC1, TSPAN17, TAF1C, GLS, ZCWPW1, IL15RA, AKAP10, CDK5RAP3, RPL10, SH3KBP1, METTL5, GRB10, PCID2, FES, HARS2, RMP64, SEC11A, LRRC23, RTN4, SIRT7, PARL, MPC2, MANBA, ZNF232, ITGA10, SNPH, UBA3, TMEM25, MIOS, IFRD2, ABTB1, PON2, MRPL52, DNAJC19, TARS2, PKM, THOC6, FAM13B, SPAG1, ATP11A, TBP, CDC26, UQCRH, TOM1L2, MLIP, TMEM71, IDH3B, THBS3, ECM1, NRP1, ZNF615, MYL12A, GSTCD, CKMT2, WARS1, SLC66A1, SRSF3, UQCC6, RNF167, NAP1L1, EDIL3, LSM7, ABCD4, TPM3, RUBCN, GOLGA4, ADGRG1, SGCE, CCDC34, TTC9C, DNAJB4, RIC3, ASB15, ADGRL2, STAT2, MOV10, MARK3, DRC4, FPGT-TNNI3K, TTN, PHKA2, AMOTL1, MAP3K7CL, CREB3L1, MFF, BCAS2, ILKAP, TECRL, EHBP1L1, MRPL47, SLC67A2, RPS3A, ZC3H14, MPHOSPH8, PUM2, SH3D19, BCHE, DIS3L, GET1-SH3BGR, CBX7, SMARCA1, TAPT1, NPR2, DNAJC10, CDAN1, ATG12, ASL, ATOSA, SEMA6D, DVL3, RNF44, HADHB, NSMF, LSP1, CARS2, CDIN1, N4BP2L2, ARHGEF7, KIF22, AP5M1, GSN, DBN1, SAMD4A, SLMAP, C1orf162, TNS1, SRSF11, FBLN2, CCDC32, FUZ, PLEKHB2, RAD51C, SLC25A45, DCTN1, ZNF621, RNASET2, ACAD10, XIRP1, SAR1A, LTBP4, ACSS1, COQ5, PICALM, ANKHD1, NUDT2, SERPINB6, POPDC2, ELOB, RBMX, TMEM177, RBM6, KRIT1, CACYBP, RNF216, NT5C3B, LYRM1, GON4L, SPATS2L, PALM2AKAP2, ADAM15, IFT54, SMTN, DCTD, NDUFAF7, NOP58, PCSK5, POLG2, FNBP4, DUS2, MYH10, MYOT, NDUFB1, SPHKAP, PAPOLA, THG1L, CD40, SNAPIN, GTF2A2, NFIX, UBA7, ST6GAL1, DROSHA, FN1, CERS4, ACYP1, CD46, KCNIP2, TBL1XR1, PTER, ZNF786, ZNF473, FHOD3, THOC2, SAP130, ABCA8, STK33, RNF41, SLC25A22, DIS3L2, LIN9, PDK1, ZSWIM7, GPAT2, MRPS5, HAX1, TRMO, PRKAG1, NSD1, PTPN20, POGLUT2, ISG20, ZBTB25, ADAM23, TRPT1, TMEM219, KIAA1586, PPP1R12B, ATP5PF, IMMT, CASP3, OSBPL9, MORF4L2, DNASE1, FIBP, PPP6R3, ARMCX4, HDAC3, MICAL3, ZNF573, RUFY3, PDLIM3, RBM5, DPP3, ABCC9, AIMP1, UBE2D3, RBM39, TFIP11, CAPN10, ARIH2, SUPT3H, PCYT2, IFT88, UPP1, CSDE1, STK11IP, STX3, INSIG2, CARD8, CLIP1, MAN2C1, IL17RC, PARVB, IFFO2, MAMSTR, PDCD10, ZNF568, LATS1, AAK1, GMPPB, PIGG, SH3YL1, ARL6IP4, DCAF6, PRKAR2B, DGAT1, KIAA0319L, PDSS2, TMEM126B, SEMA5B, ESAM, ARL13B, CEP192, OXNAD1, RETREG1, NDUFA12, KCTD15, SPTB, C12orf57, CFAP61, BTF3L4, C11orf65, UBXN11, SH3BP2, ENTREP1, TNNT2, AQP7, FBXW2, TSPAN14, EOGT, IL11RA, TBC1D15, GHR, ELN, SRSF1, CMTR1, POLB, TCEA3, MRPS22, BICRA, NPHP3, SLC29A2, FNIP2, STX4, PRR13, RFESD, SUN1, GATA4, CCDC159, HYAL2, ACSS3, TANC1, SYTL4, SORBS1, MBD2, CETN3, CHORDC1, FRY, CSNK1D, PDE4DIP, SOD2, ACIN1, SGCD, NIT2, TOM1L1, ZCWPW2, CFAP251, ACE, PRMT7, PPARA, HYOU1, HDAC10, PLEKHA7, RSRC2, RPS6, APP, NT5C, MYOZ2
Column: mmc2.xlsx-DEAS_GSE135055-Unnamed_1

Genes (19): AQP7, PIGQ, GUK1, ASL, CREM, ATXN2L, ABCD4, TTN, TRA2A, ARHGEF7, TSC2, TRDN, CD36, WARS1, IP6K3, PPP1R12B, ENOSF1, DGLUCY, GSN
Column: mmc3.xlsx-enrichment-KEGG-Total-geneID

Paper: PMC11336631
